Gene lists read by software from the paper's tables and supplementary files (Rummagene). Names were converted to human gene symbols, whatever the organism studied; row order is not kept.

Genes (21): COX10, XCR1, TXLNA, BNC1, TRAF1, ZNF692, HDAC2, WBP11, ASTE1, GNRH2, RBM12B, HAT1, GTF3C5, ST6GALNAC5, KCNMB1, GATA2, TKFC, GMCL1, GTF2F2, KIAA0586, UBE4B
Column: Table1.xlsx-Sheet1-Supplementary_Table_1_Selected_hub_genes_21_common_elements

Paper: PMC12158706
